Paper: PMC10667621 (part 2 of 2)
Source: Rummagene, which extracts columns of genes from supplementary tables. Genes are given as human symbols even where the study used another organism, and not in the table's order.

Column: CTM2-13-e1473-s003.xlsx-Table_S6-Unnamed_50
Caption: larger proportion of CD8+ T cells, Tregs and M1 macrophages by CIBERSORT analysis (Table **S1.1**)  Supporting Information  Click here for additional data file
Genes (12): CCR4, NLRC5, VASP, HLA-C, LCP2, RPLP0, FCGR1A, IGFLR1, PRKCB, NFATC4, STAT1, CD4

Column: CTM2-13-e1473-s003.xlsx-Table_S6-Unnamed_51
Caption: larger proportion of CD8+ T cells, Tregs and M1 macrophages by CIBERSORT analysis (Table **S1.1**)  Supporting Information  Click here for additional data file
Genes (13): PLCG1, CXCL13, BIRC5, PSMF1, KIR2DL1, CASP1, KLRD1, RELA, STK39, GBP5, CCR10, NMI, SUMO1

Column: CTM2-13-e1473-s003.xlsx-Table_S6-Unnamed_52
Caption: larger proportion of CD8+ T cells, Tregs and M1 macrophages by CIBERSORT analysis (Table **S1.1**)  Supporting Information  Click here for additional data file
Genes (13): NFATC3, IDO1, IFNGR2, PSMB2, TRIM14, HLA-DRB5, CXCR3, TRIM62, IFNG, NFATC2, ICAM1, PTEN, SHC1

Column: CTM2-13-e1473-s003.xlsx-Table_S6-Unnamed_53
Caption: larger proportion of CD8+ T cells, Tregs and M1 macrophages by CIBERSORT analysis (Table **S1.1**)  Supporting Information  Click here for additional data file
Genes (13): KLRC1, JAK1, IRAK3, PSMB10, TDRD7, ITK, LTA, GBP3, SEM1, GSK3B, UBE2F, NFATC1, CCL27

Column: CTM2-13-e1473-s003.xlsx-Table_S6-Unnamed_54
Caption: larger proportion of CD8+ T cells, Tregs and M1 macrophages by CIBERSORT analysis (Table **S1.1**)  Supporting Information  Click here for additional data file
Genes (13): GBP1, CCL5, LCK, KIR3DL3, DHX58, GBP2, KRAS, PSMA1, PRKCA, ITM2A, CXCL11, CARD11, IL5RA

Column: CTM2-13-e1473-s003.xlsx-Table_S6-Unnamed_55
Caption: larger proportion of CD8+ T cells, Tregs and M1 macrophages by CIBERSORT analysis (Table **S1.1**)  Supporting Information  Click here for additional data file
Genes (13): PSME1, KLRC2, CDC42, PARP9, IRF6, SYK, MAP3K8, PSME3, GBP4, ID3, CCL3, HLA-DRB3, ITGB7

Column: CTM2-13-e1473-s003.xlsx-Table_S6-Unnamed_56
Caption: larger proportion of CD8+ T cells, Tregs and M1 macrophages by CIBERSORT analysis (Table **S1.1**)  Supporting Information  Click here for additional data file
Genes (13): IFIT3, SAMHD1, CD2BP2, RASGRP1, VCAM1, PSMD5, TNF, PRKCE, BTK, TAP2, UBE2D2, PNPT1, CCL16

Column: CTM2-13-e1473-s003.xlsx-Table_S6-Unnamed_57
Caption: larger proportion of CD8+ T cells, Tregs and M1 macrophages by CIBERSORT analysis (Table **S1.1**)  Supporting Information  Click here for additional data file
Genes (13): HERC6, MAP4K1, SOS2, PTPN22, TRIM17, IFIT2, CCL4, PIK3R3, BLNK, CHST12, ICAM2, KIR2DS4, TRIM25

Column: CTM2-13-e1473-s003.xlsx-Table_S6-Unnamed_58
Caption: larger proportion of CD8+ T cells, Tregs and M1 macrophages by CIBERSORT analysis (Table **S1.1**)  Supporting Information  Click here for additional data file
Genes (13): PSME1, CD101, PAK3, IFNA5, CMPK2, CTSD, CCL3L3, TRIM46, IL11, VAV1, TAPBP, BLNK, IFNA6

Column: CTM2-13-e1473-s003.xlsx-Table_S6-Unnamed_59
Caption: larger proportion of CD8+ T cells, Tregs and M1 macrophages by CIBERSORT analysis (Table **S1.1**)  Supporting Information  Click here for additional data file
Genes (13): MAP3K7, PIK3AP1, CHUK, IFNA8, CCL3L1, IFNA4, PRKCD, TRPV6, WARS1, SAMD9L, CD8A, STAT3, JAK2

Column: CTM2-13-e1473-s003.xlsx-Table_S6-Unnamed_60
Caption: larger proportion of CD8+ T cells, Tregs and M1 macrophages by CIBERSORT analysis (Table **S1.1**)  Supporting Information  Click here for additional data file
Genes (12): BST2, IFNA2, NUP43, PPP3CB, B2M, RAF1, CD8B, IL12RB1, PSMB7, RTP4, CDC42, EPSTI1

Column: CTM2-13-e1473-s003.xlsx-Table_S6-Unnamed_61
Caption: larger proportion of CD8+ T cells, Tregs and M1 macrophages by CIBERSORT analysis (Table **S1.1**)  Supporting Information  Click here for additional data file
Genes (12): PDPK1, ICAM1, DBNL, PTPN2, PPP3CA, TAP1, TNF, TRIM68, CXCR6, PSMD8, UBA7, EGR1

Column: CTM2-13-e1473-s003.xlsx-Table_S6-Unnamed_62
Caption: larger proportion of CD8+ T cells, Tregs and M1 macrophages by CIBERSORT analysis (Table **S1.1**)  Supporting Information  Click here for additional data file
Genes (12): RALGDS, PDPK1, PARP14, PSMB6, PSME2, KIR2DS3, CARD11, MTAP, IRF2, LILRB3, TRIM25, IFNA1

Column: CTM2-13-e1473-s003.xlsx-Table_S6-Unnamed_63
Caption: larger proportion of CD8+ T cells, Tregs and M1 macrophages by CIBERSORT analysis (Table **S1.1**)  Supporting Information  Click here for additional data file
Genes (12): RAET1G, PAK2, CRKL, VCAM1, PIK3CA, CD247, BCL10, TRIM6, TNFAIP2, B2M, HSPA8, HLA-DPA1

Column: CTM2-13-e1473-s003.xlsx-Table_S6-Unnamed_64
Caption: larger proportion of CD8+ T cells, Tregs and M1 macrophages by CIBERSORT analysis (Table **S1.1**)  Supporting Information  Click here for additional data file
Genes (12): IFITM2, SOS1, PTAFR, OSM, RHOA, TRIM5, TRAFD1, PLCG1, KIR2DL4, PSMA5, PIK3CB, HLA-C

Column: CTM2-13-e1473-s003.xlsx-Table_S6-Unnamed_65
Caption: larger proportion of CD8+ T cells, Tregs and M1 macrophages by CIBERSORT analysis (Table **S1.1**)  Supporting Information  Click here for additional data file
Genes (12): MAPK1, CANX, SYNGR2, RPS27A, HLA-B, TRIM8, PIK3CD, PTPN6, C1S, MALT1, NUP153, PLSCR1

Column: CTM2-13-e1473-s003.xlsx-Table_S6-Unnamed_66
Caption: larger proportion of CD8+ T cells, Tregs and M1 macrophages by CIBERSORT analysis (Table **S1.1**)  Supporting Information  Click here for additional data file
Genes (12): HMOX1, KIR2DS1, PIK3R1, PLCG2, PTPN6, VAPA, STIM1, PTPN2, SOCS1, LAP3, MT2A, PDCD1

Column: CTM2-13-e1473-s003.xlsx-Table_S6-Unnamed_67
Caption: larger proportion of CD8+ T cells, Tregs and M1 macrophages by CIBERSORT analysis (Table **S1.1**)  Supporting Information  Click here for additional data file
Genes (11): PTPRJ, KIR2DL2, TAB1, BCL10, PTPN11, IFI35, PRKCG, LAMP3, CASP1, IRF1, MAPK9

Column: CTM2-13-e1473-s003.xlsx-Table_S6-Unnamed_68
Caption: larger proportion of CD8+ T cells, Tregs and M1 macrophages by CIBERSORT analysis (Table **S1.1**)  Supporting Information  Click here for additional data file
Genes (11): NFATC2, MAPK11, CSF2RB, PAK1, ICAM1, HLA-A, CD63, NUP85, HLA-DQB1, KIR2DL3, GBP4

Column: CTM2-13-e1473-s003.xlsx-Table_S6-Unnamed_69
Caption: larger proportion of CD8+ T cells, Tregs and M1 macrophages by CIBERSORT analysis (Table **S1.1**)  Supporting Information  Click here for additional data file
Genes (11): FOS, NCOA7, MAP2K2, UBC, RAC2, IRF3, CIITA, KLRC4, NAB1, WARS1, IL2RB

Column: CTM2-13-e1473-s003.xlsx-Table_S6-Unnamed_70
Caption: larger proportion of CD8+ T cells, Tregs and M1 macrophages by CIBERSORT analysis (Table **S1.1**)  Supporting Information  Click here for additional data file
Genes (11): PRKCQ, NFYC, SH3BP2, PSME1, TMEM140, NFATC1, ENAH, IFI6, GBP6, PARK7, RBX1

Column: CTM2-13-e1473-s003.xlsx-Table_S6-Unnamed_71
Caption: larger proportion of CD8+ T cells, Tregs and M1 macrophages by CIBERSORT analysis (Table **S1.1**)  Supporting Information  Click here for additional data file
Genes (10): CTSG, BID, CD74, PIK3CG, MAPK13, SOCS3, PSMA8, HSP90AA1, ISG20, NUP214

Column: CTM2-13-e1473-s003.xlsx-Table_S6-Unnamed_72
Caption: larger proportion of CD8+ T cells, Tregs and M1 macrophages by CIBERSORT analysis (Table **S1.1**)  Supporting Information  Click here for additional data file
Genes (11): PIN1, SOCS1, NCK1, MAP2K1, LYN, NFYA, MAP2K2, GMPR, SOS2, IRF2, YARS1

Column: CTM2-13-e1473-s003.xlsx-Table_S6-Unnamed_73
Caption: larger proportion of CD8+ T cells, Tregs and M1 macrophages by CIBERSORT analysis (Table **S1.1**)  Supporting Information  Click here for additional data file
Genes (11): TRIM14, KIR2DS5, PSMC6, PSMA3, NFYB, MAP2K7, PRKAR1A, IRF5, VAV3, IRF7, PSMD4

Column: CTM2-13-e1473-s003.xlsx-Table_S6-Unnamed_74
Caption: larger proportion of CD8+ T cells, Tregs and M1 macrophages by CIBERSORT analysis (Table **S1.1**)  Supporting Information  Click here for additional data file
Genes (11): PIK3R1, FCGR1A, BST2, RAC3, IL2RB, GRAP2, PROCR, HLA-DRB3, PSMA3, HLA-F, PSMB4

Column: CTM2-13-e1473-s003.xlsx-Table_S6-Unnamed_75
Caption: larger proportion of CD8+ T cells, Tregs and M1 macrophages by CIBERSORT analysis (Table **S1.1**)  Supporting Information  Click here for additional data file
Genes (11): TRIM21, GRB2, HIF1A, HLA-DRB1, WHRN, KIR3DL1, PIK3R2, CTSB, CD3G, MARCHF1, IL7

Column: CTM2-13-e1473-s003.xlsx-Table_S6-Unnamed_76
Caption: larger proportion of CD8+ T cells, Tregs and M1 macrophages by CIBERSORT analysis (Table **S1.1**)  Supporting Information  Click here for additional data file
Genes (11): PTPN1, NUP210, HLA-E, SOCS3, CHP1, PSMC2, KIR3DL2, HMGN3, PSMC1, IFI30, MAPK3

Column: CTM2-13-e1473-s003.xlsx-Table_S6-Unnamed_77
Caption: larger proportion of CD8+ T cells, Tregs and M1 macrophages by CIBERSORT analysis (Table **S1.1**)  Supporting Information  Click here for additional data file
Genes (10): RPS6KA5, IL10, TRAT1, CALR, IRF2, JAK2, MAP2K1, HLA-DQB2, MTHFD2, TRIM5

Column: CTM2-13-e1473-s003.xlsx-Table_S6-Unnamed_78
Caption: larger proportion of CD8+ T cells, Tregs and M1 macrophages by CIBERSORT analysis (Table **S1.1**)  Supporting Information  Click here for additional data file
Genes (10): IFNA17, PSMD6, TRIM22, HLA-DMA, CSF1, HLA-DPA1, PTPRC, PSMB5, NDFIP2, HLA-DQA1

Column: CTM2-13-e1473-s003.xlsx-Table_S6-Unnamed_79
Caption: larger proportion of CD8+ T cells, Tregs and M1 macrophages by CIBERSORT analysis (Table **S1.1**)  Supporting Information  Click here for additional data file
Genes (9): SOS1, HLA-DPB1, CASP3, PARP12, IL15, PSMA6, PRF1, XAF1, PSMC3

Column: CTM2-13-e1473-s003.xlsx-Table_S6-Unnamed_80
Caption: larger proportion of CD8+ T cells, Tregs and M1 macrophages by CIBERSORT analysis (Table **S1.1**)  Supporting Information  Click here for additional data file
Genes (10): HLA-DRB5, TNFAIP6, CNP, IFNA21, NFKBIA, HLA-DQA1, BTRC, MAPK1, TRIM45, PRDX5

Column: CTM2-13-e1473-s003.xlsx-Table_S6-Unnamed_81
Caption: larger proportion of CD8+ T cells, Tregs and M1 macrophages by CIBERSORT analysis (Table **S1.1**)  Supporting Information  Click here for additional data file
Genes (10): RSAD2, PSME2, TENT5A, PDIA3, LAG3, IFNA6, CD3D, TRIM26, HRAS, HLA-DRA

Column: CTM2-13-e1473-s003.xlsx-Table_S6-Unnamed_82
Caption: larger proportion of CD8+ T cells, Tregs and M1 macrophages by CIBERSORT analysis (Table **S1.1**)  Supporting Information  Click here for additional data file
Genes (10): IL4R, MS4A6A, HLA-C, VCAM1, HLA-DPA1, IFNA7, IKBKG, MMP9, HLA-DQA2, OASL

Column: CTM2-13-e1473-s003.xlsx-Table_S6-Unnamed_83
Caption: larger proportion of CD8+ T cells, Tregs and M1 macrophages by CIBERSORT analysis (Table **S1.1**)  Supporting Information  Click here for additional data file
Genes (9): HLA-DQB1, PSMA7, INPP5D, RNASEL, CD274, TEC, HLA-E, CMTR1, IFNA8

Column: CTM2-13-e1473-s003.xlsx-Table_S6-Unnamed_84
Caption: larger proportion of CD8+ T cells, Tregs and M1 macrophages by CIBERSORT analysis (Table **S1.1**)  Supporting Information  Click here for additional data file
Genes (9): EIF4E2, CD47, PSME1, CIITA, GSK3B, TYROBP, HLA-G, HCK, UBB

Column: CTM2-13-e1473-s003.xlsx-Table_S6-Unnamed_85
Caption: larger proportion of CD8+ T cells, Tregs and M1 macrophages by CIBERSORT analysis (Table **S1.1**)  Supporting Information  Click here for additional data file
Genes (9): LPAR6, CBLB, IFNA10, FLNB, HLA-DQA2, PSME2, PTEN, PSMD10, NAMPT

Column: CTM2-13-e1473-s003.xlsx-Table_S6-Unnamed_86
Caption: larger proportion of CD8+ T cells, Tregs and M1 macrophages by CIBERSORT analysis (Table **S1.1**)  Supporting Information  Click here for additional data file
Genes (9): NUP42, TIMP1, IFNA13, HFE, MOV10, SELP, MALT1, CBL, HSP90AB1

Column: CTM2-13-e1473-s003.xlsx-Table_S6-Unnamed_87
Caption: larger proportion of CD8+ T cells, Tregs and M1 macrophages by CIBERSORT analysis (Table **S1.1**)  Supporting Information  Click here for additional data file
Genes (9): IFNA14, HLA-B, RELA, GPR18, CASP8, IFNA21, B2M, MAPK3, ITK

Column: CTM2-13-e1473-s003.xlsx-Table_S6-Unnamed_88
Caption: larger proportion of CD8+ T cells, Tregs and M1 macrophages by CIBERSORT analysis (Table **S1.1**)  Supporting Information  Click here for additional data file
Genes (9): PSMD1, CCL22, HLA-A, LAT, IRF4, TXNIP, GRB2, FPR1, HLA-DRB1

Column: CTM2-13-e1473-s003.xlsx-Table_S6-Unnamed_89
Caption: larger proportion of CD8+ T cells, Tregs and M1 macrophages by CIBERSORT analysis (Table **S1.1**)  Supporting Information  Click here for additional data file
Genes (9): HLA-DRA, IFNA16, SLC25A28, TRAF6, TRIM26, GBP7, PSMD7, HELZ2, IFNG

Column: CTM2-13-e1473-s003.xlsx-Table_S6-Unnamed_90
Caption: larger proportion of CD8+ T cells, Tregs and M1 macrophages by CIBERSORT analysis (Table **S1.1**)  Supporting Information  Click here for additional data file
Genes (8): STX4, IRF9, TRIM10, PSMD2, MAPK3, SELL, IL2, PSME2

Column: CTM2-13-e1473-s003.xlsx-Table_S6-Unnamed_91
Caption: larger proportion of CD8+ T cells, Tregs and M1 macrophages by CIBERSORT analysis (Table **S1.1**)  Supporting Information  Click here for additional data file
Genes (8): IL21R, TRIM31, UBE2N, TRAFD1, KIR2DL5A, CD40LG, HLA-DPB1, SERPING1

Column: CTM2-13-e1473-s003.xlsx-Table_S6-Unnamed_92
Caption: larger proportion of CD8+ T cells, Tregs and M1 macrophages by CIBERSORT analysis (Table **S1.1**)  Supporting Information  Click here for additional data file
Genes (8): HLA-F, CCL5, IFI30, PAK2, RIPK2, BATF2, PIK3R3, RAC1

Column: CTM2-13-e1473-s003.xlsx-Table_S6-Unnamed_93
Caption: larger proportion of CD8+ T cells, Tregs and M1 macrophages by CIBERSORT analysis (Table **S1.1**)  Supporting Information  Click here for additional data file
Genes (8): HLA-DRB4, RIPK2, SOS1, RNF31, CDK4, LCK, IKBKB, TRIM29

Column: CTM2-13-e1473-s003.xlsx-Table_S6-Unnamed_94
Caption: larger proportion of CD8+ T cells, Tregs and M1 macrophages by CIBERSORT analysis (Table **S1.1**)  Supporting Information  Click here for additional data file
Genes (8): PPP3CB, PSMD13, PPM1B, TRIM34, IL7, SOD2, CCRL2, MAPK1

Column: CTM2-13-e1473-s003.xlsx-Table_S6-Unnamed_95
Caption: larger proportion of CD8+ T cells, Tregs and M1 macrophages by CIBERSORT analysis (Table **S1.1**)  Supporting Information  Click here for additional data file
Genes (7): HERC5, HLA-DRB3, PPP2CB, NUB1, KIR2DL1, TRIM25, DLG1

Column: CTM2-13-e1473-s003.xlsx-Table_S6-Unnamed_96
Caption: larger proportion of CD8+ T cells, Tregs and M1 macrophages by CIBERSORT analysis (Table **S1.1**)  Supporting Information  Click here for additional data file
Genes (7): HLA-DRB1, NFKBIB, HRAS, LAP3, OGFR, PPP3CA, NUP54

Column: CTM2-13-e1473-s003.xlsx-Table_S6-Unnamed_97
Caption: larger proportion of CD8+ T cells, Tregs and M1 macrophages by CIBERSORT analysis (Table **S1.1**)  Supporting Information  Click here for additional data file
Genes (7): KIR2DS4, FCER2, NUP58, PSMA3, MVB12A, EVL, PIK3CA

Column: CTM2-13-e1473-s003.xlsx-Table_S6-Unnamed_98
Caption: larger proportion of CD8+ T cells, Tregs and M1 macrophages by CIBERSORT analysis (Table **S1.1**)  Supporting Information  Click here for additional data file
Genes (7): PML, ELF1, HLA-DQB2, PIK3CB, RNF213, IL27RA, CD48

Column: CTM2-13-e1473-s003.xlsx-Table_S6-Unnamed_99
Caption: larger proportion of CD8+ T cells, Tregs and M1 macrophages by CIBERSORT analysis (Table **S1.1**)  Supporting Information  Click here for additional data file
Genes (6): VRK3, KIR2DS3, HLA-DQA1, PELI1, IRF8, PIK3CD

Column: CTM2-13-e1473-s003.xlsx-Table_S6-Unnamed_100
Caption: larger proportion of CD8+ T cells, Tregs and M1 macrophages by CIBERSORT analysis (Table **S1.1**)  Supporting Information  Click here for additional data file
Genes (6): EBI3, PSMD12, BCL10, EIF4A3, IFNGR2, CFB

Column: CTM2-13-e1473-s003.xlsx-Table_S6-Unnamed_101
Caption: larger proportion of CD8+ T cells, Tregs and M1 macrophages by CIBERSORT analysis (Table **S1.1**)  Supporting Information  Click here for additional data file
Genes (6): IFITM3, PLCG2, CD86, LAT, TGFB1, IL4

Column: CTM2-13-e1473-s003.xlsx-Table_S6-Unnamed_102
Caption: larger proportion of CD8+ T cells, Tregs and M1 macrophages by CIBERSORT analysis (Table **S1.1**)  Supporting Information  Click here for additional data file
Genes (6): IFNAR1, FYN, KIR2DL4, CARD11, TXNIP, TYK2

Column: CTM2-13-e1473-s003.xlsx-Table_S6-Unnamed_103
Caption: larger proportion of CD8+ T cells, Tregs and M1 macrophages by CIBERSORT analysis (Table **S1.1**)  Supporting Information  Click here for additional data file
Genes (6): HLA-DRB5, PPP2R1A, ULBP1, HLA-DQA1, IL5, RPS27A

Column: CTM2-13-e1473-s003.xlsx-Table_S6-Unnamed_104
Caption: larger proportion of CD8+ T cells, Tregs and M1 macrophages by CIBERSORT analysis (Table **S1.1**)  Supporting Information  Click here for additional data file
Genes (6): CAMK2D, GCH1, KIR2DS1, FOS, JAK3, CD247

Column: CTM2-13-e1473-s003.xlsx-Table_S6-Unnamed_105
Caption: larger proportion of CD8+ T cells, Tregs and M1 macrophages by CIBERSORT analysis (Table **S1.1**)  Supporting Information  Click here for additional data file
Genes (6): PIK3CG, CD3E, PIK3R2, IFNA5, ULBP2, PNP

Column: CTM2-13-e1473-s003.xlsx-Table_S6-Unnamed_106
Caption: larger proportion of CD8+ T cells, Tregs and M1 macrophages by CIBERSORT analysis (Table **S1.1**)  Supporting Information  Click here for additional data file
Genes (6): KIR2DL2, PSMB8, VAV3, STX1A, IFNA16, CCL7

Column: CTM2-13-e1473-s003.xlsx-Table_S6-Unnamed_107
Caption: larger proportion of CD8+ T cells, Tregs and M1 macrophages by CIBERSORT analysis (Table **S1.1**)  Supporting Information  Click here for additional data file
Genes (6): PTPN6, CAMK2G, PIK3R1, KIR2DL3, NOD1, HLA-DRA

Column: CTM2-13-e1473-s003.xlsx-Table_S6-Unnamed_108
Caption: larger proportion of CD8+ T cells, Tregs and M1 macrophages by CIBERSORT analysis (Table **S1.1**)  Supporting Information  Click here for additional data file
Genes (6): TNFRSF10A, PSMB10, NCAM1, PIK3R2, PTPRZ1, SPPL2A

Column: CTM2-13-e1473-s003.xlsx-Table_S6-Unnamed_109
Caption: larger proportion of CD8+ T cells, Tregs and M1 macrophages by CIBERSORT analysis (Table **S1.1**)  Supporting Information  Click here for additional data file
Genes (6): PSMA2, TRIM48, IL4R, HLA-DQA2, IFNG, CHP1

Column: CTM2-13-e1473-s003.xlsx-Table_S6-Unnamed_113
Caption: larger proportion of CD8+ T cells, Tregs and M1 macrophages by CIBERSORT analysis (Table **S1.1**)  Supporting Information  Click here for additional data file
Genes (5): MAP3K8, RANBP2, CASP8, CHUK, IFNB1

Column: CTM2-13-e1473-s003.xlsx-Table_S6-Unnamed_114
Caption: larger proportion of CD8+ T cells, Tregs and M1 macrophages by CIBERSORT analysis (Table **S1.1**)  Supporting Information  Click here for additional data file
Genes (5): IFI30, CSF3, GBP5, LAT, MICB

Column: CTM2-13-e1473-s003.xlsx-Table_S6-Unnamed_115
Caption: larger proportion of CD8+ T cells, Tregs and M1 macrophages by CIBERSORT analysis (Table **S1.1**)  Supporting Information  Click here for additional data file
Genes (5): NUP205, ARAF, HLA-DPB1, PSMD3, CCL2

Column: CTM2-13-e1473-s003.xlsx-Table_S6-Unnamed_116
Caption: larger proportion of CD8+ T cells, Tregs and M1 macrophages by CIBERSORT analysis (Table **S1.1**)  Supporting Information  Click here for additional data file
Genes (5): TNFRSF10B, UBA52, UBE2L6, PSMD11, FGL2

Column: CTM2-13-e1473-s003.xlsx-Table_S6-Unnamed_117
Caption: larger proportion of CD8+ T cells, Tregs and M1 macrophages by CIBERSORT analysis (Table **S1.1**)  Supporting Information  Click here for additional data file
Genes (5): PSMB11, EIF4A2, CCL2, IFNAR1, CASP7

Column: CTM2-13-e1473-s003.xlsx-Table_S6-Unnamed_118
Caption: larger proportion of CD8+ T cells, Tregs and M1 macrophages by CIBERSORT analysis (Table **S1.1**)  Supporting Information  Click here for additional data file
Genes (5): SEC13, SECTM1, HLA-DQB1, DUSP3, TNFRSF10C

Column: CTM2-13-e1473-s003.xlsx-Table_S6-Unnamed_119
Caption: larger proportion of CD8+ T cells, Tregs and M1 macrophages by CIBERSORT analysis (Table **S1.1**)  Supporting Information  Click here for additional data file
Genes (5): MAP2K6, MX1, HLA-DRB4, IL15RA, IFNAR2

Column: CTM2-13-e1473-s003.xlsx-Table_S6-Unnamed_120
Caption: larger proportion of CD8+ T cells, Tregs and M1 macrophages by CIBERSORT analysis (Table **S1.1**)  Supporting Information  Click here for additional data file
Genes (5): CD40, PSMB9, IFNAR2, MICA, NFKB1

Column: CTM2-13-e1473-s003.xlsx-Table_S6-Unnamed_121
Caption: larger proportion of CD8+ T cells, Tregs and M1 macrophages by CIBERSORT analysis (Table **S1.1**)  Supporting Information  Click here for additional data file
Genes (5): TRAFD1, PIK3R3, IFNGR2, UBE2V1, MAPK10

Column: CTM2-13-e1473-s003.xlsx-Table_S6-Unnamed_122
Caption: larger proportion of CD8+ T cells, Tregs and M1 macrophages by CIBERSORT analysis (Table **S1.1**)  Supporting Information  Click here for additional data file
Genes (5): NCR3, ADAR, IL2, IKBKG, HLA-DRB1

Column: CTM2-13-e1473-s003.xlsx-Table_S6-Unnamed_124
Caption: larger proportion of CD8+ T cells, Tregs and M1 macrophages by CIBERSORT analysis (Table **S1.1**)  Supporting Information  Click here for additional data file
Genes (5): PPP3CB, CCND1, LCP2, EIF4A1, PSMB3
